Paper: PMC5167645
Gene lists read by software from the paper's tables and supplementary files (Rummagene). Names were converted to human gene symbols, whatever the organism studied; row order is not kept.

Column: v1.xml-Table_2-Locus
Genes (5): RANBP9, PEX14, PDE4D, MRTFA, FOXQ1

Column: v1.xml-Table_3-Locus
Genes (7): TBX3, ADAM29, LGR6, FOXQ1, LSP1, MRTFA, PEX14
